Paper: PMC7619087
Source: Rummagene, which extracts columns of genes from supplementary tables. Genes are given as human symbols even where the study used another organism, and not in the table's order.

Column: EMS213397-supplement-Supplementary_Tables_S1_S4.xlsx-Table_s2-Gene_HUGO
Genes (397): RAC1 PEAK3 PRR5L IMP3 INO80 ZNF10 PIP5K1A VPS18 SIPA1L2 SUPT6H AEBP2 CLPTM1 SH3RF1 CAPRIN1 ALDH1B1 PDE1A SMC1A KCNC1 ITSN2 ZNF705A SLC9A4 MROH2B WTIP CSTF3 CFAP61 CDAN1 WASF3 ST6GAL1 NLGN4X C4orf50 RFESD TOM1 GLT8D1 TRPV5 CAMLG STMND1 NXPE2 DENND2C FSIP2 CPNE3 SLC35E2B SIGLEC1 TNR ZNF800 ANKRD30B ARID2 NR1D2 IGSF10 SH2D5 OR10S1 ADGRG4 EPB41 ITK CFHR3 GJB4 TINAG SP2 TTC3 SCNN1G CEACAM16 NR1D1 CAPN14 MYO15A SMG1 PYGB SI DDX60L MYO10 RCC2 ACO2 PPFIA2 FAT3 LCT PHACTR2 NEXMIF HEPHL1 SLC6A17 PTPN1 COL6A3 HP SLIT3 CYLC2 PHF6 KIF26B MUC4 RAVER1 TAF1C NOTCH2 SLC34A3 FERRY3 CFAP54 ETV6 HIF1A GABRG1 DEFB4A TTC7A SUPT20H TPI1 OR7G1 BRD9 NFE2 TNXB FANCI CRB1 MDN1 NGF LAMA2 CACNA1C JAK2 PEG3 PGR LRFN1 NLRP10 TKTL1 C6orf47 MAGEC1 XDH USP42 PADI1 KIF23 KIDINS220 XIRP1 RHBG KRT36 RP1L1 GINS3 LBP C1orf167 EGFL6 TENM4 U2AF1 IRGM IDS LINGO1 IL6ST FBXL7 KDR NT5DC1 DZIP1 MYH2 FAM8A1 HNRNPLL CACNA1H SAMD7 TMEM42 PAK1IP1 SH2B3 CELSR3 CBL POM121L12 ZNF676 ELK4 SCPEP1 PCDH1 BMP3 CHRNE OS9 ITPKC EFR3B VRK2 DNHD1 PMFBP1 C10orf53 ANKIB1 FAM86B2 TEF DHRS4 HCFC2 BRCA2 GLYATL3 NOP58 MMAA CDS1 PCDHA3 SLC39A14 VWA3A NCAM1 EED BMP10 CSMD1 SCML2 UAP1L1 DNAAF5 FAT2 RBM10 CETN2 ARHGAP40 DLG3 SHROOM2 NEMP1 SLC26A3 FAM184B SEPTIN12 KBTBD8 TASOR TSPAN14 HEMGN COL13A1 ALDH8A1 GLB1L2 TP53 SOCS2 TCF12 WDR44 TMEM209 LCOR OR51I2 POP4 THAP4 ARHGEF37 CSF3R MYL10 PRIM2 UBAP2L PRAG1 H1-2 EML4 RP9 BAZ1A ETV5 NIP7 TAS2R1 G2E3 MUC12 DPY19L2 OR10D3 TUT4 HECW2 OSBPL10 SORBS1 CALR NRP1 CHMP4B RUNX1 DRD1 MBOAT2 ROS1 TGFBR3 SETBP1 SPEN DMGDH ALOX15 ASXL1 SPRED2 CKMT2 MYBPC2 UGGT2 PHF2 TATDN2 KPRP BANK1 FCGBP SPTBN4 DNMT3A ZNF20 LURAP1L NCKIPSD GRIK3 COL9A2 A4GNT TRRAP ZNF229 HELQ MIDEAS POLR3A NPIPB6 COPS4 TTN HERC6 EYA2 KIF2B MRPS15 FRMD6 BPIFB2 ZNF302 SCG3 FBH1 WSCD2 EZH2 CTCF SBSN SECISBP2L RPAP2 PIDD1 TRIM49B TFAP2B PHIP RNF128 SPICE1 KIT PRMT9 HMGCS2 PCDHGA2 DOCK1 MPL MAP3K13 ABCB7 MAP7D2 NARS1 AASDH SCRIB PATJ ZNF222 KCNB2 LAMA5 MBTD1 SMC6 C6 DPP10 DNA2 CFAP47 IDH2 CHERP MYOF MEIOB ZNF737 PLEKHA6 YES1 RHBDL1 MECOM MEFV KPTN PNLIPRP2 GRM1 VWA5B1 RAPGEF6 TG GNL3 RNF133 RNPC3 TNRC18 EXOSC10 IFNE CPN2 OR4C15 MED13 KCNC2 MCU PIGW VWC2L ROM1 ECE2 ZAN USH2A FAT1 ATP6V1G1 RPS6KA3 C18orf63 ZNF234 EXT1 COL5A2 GCGR INCENP PTPRN2 SMARCA4 CDH3 TET2 PEX5 CCDC186 ARMS2 TSGA10 MXRA5 GPATCH1 ELF1 TMEM198 ZRSR2 RPUSD3 MATN3 CRELD2 QNG1 SCAPER CACNA1E ATRX DST P2RX7 NUBP2 AGBL1 COL4A5 TMLHE EPB41L1 ADHFE1 SOX9 KCTD4 NF1 ZCCHC7 ZNF711 OR1D5 AGO2 OR5H6 TSC22D3 AURKC KCNH2 CRYM INTS6L SF3B1 VWA3B ARHGAP4

Column: EMS213397-supplement-Supplementary_Tables_S1_S4.xlsx-Table_s3-GENE
Genes (806): ZNF473 EDEM2 PASK TMSB4X TBATA ITGB7 USP37 GALNT4 MTX2 KIF15 THSD4 LOXHD1 DNAH12 TMEM132D GUCY2D TACC2 DDX43 ANKEF1 OR8B8 USP24 CYFIP1 OR2G6 ZNF750 SI ADAM32 VPS35L GRM3 RAET1G ARHGAP24 MOGAT3 DHX57 DDX17 ZRANB3 COL4A6 BAG6 TLR7 ZNF777 MESP1 CHST7 DCTN1 ZNF524 CNGB3 HRNR ARHGEF7 SIGLEC9 IFT140 EPS8 POLR3E ZNF827 BRCA1 FSIP2 MBOAT4 CCDC40 DDR2 FAM13B PCDHA2 PDZD2 LMAN1L NUTM1 DNAH10 PGM1 LRP2 ERAS KIDINS220 PRDM16 AGAP2 OFD1 PLXNA3 DNAJC13 CCR7 C10orf62 HHIPL1 SFMBT1 ISM1 KCNB1 ADAMTSL1 SNRPB ATP2B4 WWP1 COL16A1 ANKMY1 DDX54 TARS3 ST13 ZCCHC2 PRODH BPI ARFGAP1 UNC5D ASXL2 ADAMTS16 ADCY5 THSD7B JAKMIP2 CACNA1H MTM1 RAD51 CPLANE1 TMPO FASN DEFB116 MYO3A DENND4B TJP1 TRPM6 ENKD1 DLGAP1 THBS2 SYNCRIP VDR DISP2 ABCG5 BTN1A1 OR7D4 C2orf81 SPDEF H3C4 C1QTNF9 ENC1 KCNA7 C5orf47 POMGNT2 GREB1 KIF20B USH2A BMP7 WSCD1 NOTCH3 SHANK3 HMCN1 PLA1A OR2A12 FILIP1L FAM81B CTNNB1 COL2A1 XPNPEP2 COL3A1 SYT7 SRM IDO2 PIWIL3 LSS ZNF423 BAIAP3 CTRC FCRL1 CMTM6 NELFB CACTIN PXDNL PIDD1 ADAP1 LGR6 UNC80 MIS18BP1 ITCH PLXNB3 MPDZ CLDND2 C2 ZNF470 INSM2 SMS LRFN2 SLC26A2 MYH14 ZNF275 CPLX2 MYL7 ADCY1 KLLN NRIP1 DLEC1 NOS1 CEACAM5 LAGE3 SYNE2 FBN2 SLC2A11 RNF123 OR4M1 MAGEL2 PICK1 GPR148 SAXO1 SHROOM4 POLE TLR9 EIF3F IFT56 EVL ZSCAN23 ADGRF4 PPP6R2 PTCH1 RADIL GLI2 KIF4B EPS15 SLC4A2 DISP3 HECTD4 RALGAPA2 SOHLH1 SHKBP1 CCDC97 FCRLB ANKRD35 MYH1 UBASH3A PSMD11 ZNF804B KRT73 ETV3 PARP11 FBLN2 RESF1 TAS2R7 NXF1 CSMD2 CEMIP TSPYL2 ATP4A FLG2 GSTA5 GRID1 FGF13 SRC PTCHD1 SULF1 TP73 INTS2 SLC34A1 LRP3 PCDHAC1 PTK2B SRPX METAP2 GRM7 HAPLN4 BBX MSTN CFHR1 KRT77 SLCO6A1 ZC3H6 MC1R OCSTAMP INSRR TERT ATP5F1B UPP1 KANK1 DNMT3A NINL SELENON ICA1 PCDHB11 PEDS1 OR10Q1 EPHA7 MTCH1 MYH2 PAPPA2 CCDC91 WDR45B ZAP70 OR10D3 LPA EGFLAM CNTN6 ARID5B PCDH19 CTSA HKDC1 SGO1 DNAH5 TNR HOXD8 DLG1 SLC35A4 ASTN1 GAB4 UXT ANKK1 COX7B KATNA1 SIX4 ANKRD11 ANGPTL6 MAP3K15 ARAP1 SUSD2 PILRB LRP4 RASAL1 PRSS35 TRIM77 PLCE1 BARHL2 GHITM PPP1R3C GUCY2C TMPRSS11B ANKRD24 TARM1 VEZT TLE1 ALG13 RAB12 ZNF414 IL2 LRRC20 LRP5 LAMA4 SEC16A ROS1 LALBA CEP95 NELL1 PITPNM1 VWF TNK2 FAT3 MRTO4 GLB1L3 NES VPS13D PKHD1L1 HARS1 NPAS1 TRH ATXN7 MAP7D2 CCDC3 FSCN3 TTN MECOM NPY1R ARHGAP29 LTV1 TCP11 CRYZ ZBTB7A COL14A1 PTPRB WDR27 CEL PKP4 JMY NPSR1 FLG COL5A2 TMEM184B ATP1A3 MTCL2 ARHGAP17 PAPPA MUC17 GKAP1 SPRTN NBR1 CTNNAL1 THSD7A ANTXR1 DST GMEB2 XG CLSPN GJA10 ZNF251 RNF138 COL6A3 ACTR3B QPRT PTCHD3 USP17L2 CLSTN3 HS6ST2 ZNF467 NUMA1 FOXS1 MUC21 IGSF10 SSX5 GPR68 B4GALT1 FLII TUBGCP6 MYBBP1A VPS13C MUC6 HTR7 PRPF18 MISP SDK1 RBM20 ARMCX5 GPR153 PCDHB14 PRPH2 IGFBP7 SPINT1 WLS SAMD9 SBF1 TUBA8 BIRC6 ZFP2 CFAP77 PIK3R2 UPF3B RBM14 SLC12A7 NFAT5 PCDHA13 ORC1 DCAF8L1 AFG2B ZNF234 GABRB2 AASDH ACAA2 EML5 GPA33 GM2A CRTC1 ANKRD27 KCNA2 DDB1 FHDC1 UBR1 COLEC12 SPAG17 BRIP1 TEKT2 TP53 BMP15 ALYREF LTBP4 SCAF11 ACER2 CYB5D2 GFPT1 NFIX PPP2R3C UCN2 CAMK1G MED13L DDX25 TRANK1 LACTB2 UGT2B11 TMPRSS11F CCDC141 SALL1 CDK13 BMPER ANAPC4 FER1L6 DNAH1 MKI67 CACNA1A FBN3 FOXN1 NACA IL12RB1 RNF44 CAPN9 ZFPM1 GFOD2 DSP SIRT1 PLEKHG4B COL4A4 CNGA3 ZSCAN29 CCKBR IL36R FOXP2 CAMSAP1 BRDT TET3 TRPC6 PCLO VSX1 LMNB2 DNAH7 OR2H1 CSMD3 ARAP3 DNAH2 COL6A5 SPTBN2 SERPINB12 IL17RE NAV2 ZNF75D GEM NUP107 PIK3AP1 TNXB CDR2L GPR132 CFAP251 PLXNB2 CSMD1 RIPK4 SCAP AMBRA1 USP30 PRKCSH CLPB TRAPPC9 LZTFL1 EXOC3L1 CLK3 CLIC6 NRXN1 GPR156 TPP2 TAS2R30 RAB3A TPTE2 SPMAP2 DDX27 NOX4 DNAI7 CELF6 GRK1 SLC14A2 SLC6A3 EHHADH MAMDC4 PSG6 SVEP1 ZCCHC7 APIP MAPT ZIC1 PHKA1 NEU2 MAGT1 PSKH2 KRTAP26-1 ABCC12 MYO18B BRWD1 COL18A1 OR4P4 USP5 FN1 ZNF578 FERMT1 LHCGR SLC1A6 SLC22A24 NPFFR2 DCAF11 CTNNA1 ENTPD8 CNGA1 DDX39B RABGGTA ACSM2B SPTBN5 VPS8 TAOK2 CA2 PCDHA6 PER3 TXNDC16 ZNF831 SEZ6L AGRN BIN3 PARVG CACNA2D2 OR51I1 NALCN FYTTD1 TBC1D4 NELL2 FEM1B NUP133 LY6D CCR10 MEIS2 USP28 PTPRJ TEX15 PIERCE1 CACNG3 SERPINI2 ZAN CLCN5 HEPH EMP2 TG CHD9 B3GNT3 MADCAM1 MOK BCOR SQLE ANK2 CXorf38 RORC NTAQ1 DCLK1 GCNT1 MCUR1 VPS13A EPB42 EFS RNF17 CCL14 SLC30A6 DNAH8 TUBB4B NPHP1 COL11A1 MYSM1 OR9G4 CELSR3 TRIM72 MUC16 NUP155 AVPR1B CYP11B1 PCNX4 TNRC6A HNF1A ABCC8 DIDO1 TXLNA ZNF782 ARL6IP4 RSBN1 SPEN SERTAD2 SPTBN4 PRPF8 OR8J3 ADAMTS2 TRPM1 GRM2 C6 FSHR INSL5 MTHFD1L MCM3AP BANK1 PLEKHM2 ZNF81 ZNF729 FUT2 NIM1K KRTAP4-3 SOX30 RTP1 PLA2G4B LIPM PAMR1 LATS2 FMNL2 EYA4 IRAK4 OR4N5 LAMB1 SLC12A5 KIF2C DZIP3 CD109 PKD2L1 CCDC27 TUBB3 DOCK11 PNMA5 RAD52 GRSF1 KRT38 OR2J2 TTC28 KCND1 MUSK ZNF609 TINF2 MYO1G PDE4C PLCH2 DSTYK PAM EML1 LVRN OR2J3 PRR12 MAFB MUC7 CACNA1I PSMD13 SMC1A ZNF765 ITIH2 LIPE OR5T3 IQCF2 CAMK2B NRG1 ASAP1 IQCF3 DCAF13 MLKL TMEM132B SRSF12 DDX55 TIGD3 SYNE1 NUP210L GNL2 PRORP PRSS33 ATP6V0A2 TDRD9 DNAH11 THNSL2 C10orf71 TRPC3 OR8A1 NPHP3 FIGLA ATP2C1 LAMB2 CDS1 VCAN BICD1 ACE SCN10A OR13J1 PLCXD3 RGL1 ARRDC3 UGT2B15 C1orf35 NLRC5 MAP3K19 DOCK5 RUVBL2 GTPBP8 FAM76A IFNA7 GABRA2 LMTK3 CBLC ADNP FTSJ1 SNUPN PRDM2 TRPM3 TRAFD1 PCBP1 ZNF433 CBS ZNF7 PBRM1 RUBCN ZSCAN16 PCSK2 IQCH CDHR3 OR5J2 CFAP54 KASH5 RGSL1 MYH4 MYO5C PCDHA11 LRP6 PALB2 VWA8 EPHA8 OR2T11 ABCA8 FAM174B TYR ANPEP SLC16A2 NR1H2 SUN3 IPO4 STX18 PDGFRB SGCE GLIS1 KRT33B LHX8 EPHB1 ADAMTSL2 AMMECR1 DPYSL5 SCN4A NF1 PRR11 TBX5 TEX36

Column: EMS213397-supplement-Supplementary_Tables_S1_S4.xlsx-Table_s4-GENE
Genes (7): THPO EPAS1 EGLN1 SH2B3 GSN MPL JAK2
